Paper: PMC12690290
Gene lists read by software from the paper's tables and supplementary files (Rummagene). Names were converted to human gene symbols, whatever the organism studied; row order is not kept.

Column: fphys-16-1613917.nxml-TABLE_2-Gene_symbol
Genes (18): APOH, TF, PPIF, CORO2A, LTF, PSMC6, IDH3A, GGH, ACACA, APOB, HPX, TRIM21, KIF20B, COPS6, SMARCC1, C2, BZW2, TRUB2

Column: fphys-16-1613917.nxml-TABLE_3-Gene_symbol
Genes (14): PDF, HPX, SRP14, ENOPH1, COA6, TRIM21, CTSH, LRPAP1, TRUB2, DEPDC1, PSMB8, LGALS3, RPS4Y1, NUFIP2

Column: fphys-16-1613917.nxml-TABLE_4-Gene_symbol
Genes (14): ENPP2, FETUB, CFB, APOD, KLKB1, ITIH4, C2, APOH, PLG, SERPINA5, CFD, APOA2, SERPINH1, CFI

Column: fphys-16-1613917.nxml-TABLE_6-Gene_symbol
Genes (43): F12, PRCP, KLKB1, F11, C1QC, F2, DBH, APOA2, SFTPB, LUM, GPLD1, CFI, CDH5, CFB, ITIH4, CA1, FETUB, AGT, SHBG, PLTP, MEGF10, H6PD, APOD, APOH, IL6ST, SELENOP, SERPINA4, HRG, CST6, CP, C2, PLG, HPR, SERPING1, APOC1, C1QB, SERPINA1, SERPINA5, APOB, FCN3, HP, SERPINA3, AOC3

Column: Table2.xlsx-Table_2-Unnamed_5
Genes (19): TRUB2, IDH3A, APOB, GGH, TF, ACACA, PSMC6, CORO2A, HPX, KIF20B, C2, COPS6, TFRC, APOH, BZW2, TRIM21, PPIF, LTF, SMARCC1

Column: Table2.xlsx-Table_3-Unnamed_5
Genes (19): TRUB2, DEPDC1, CLNS1A, PDF, ENOPH1, LRPAP1, HPX, LRP1, TRIM21, APOA1, RPS4Y1, PSMB8, COA6, SRP14, NUFIP2, TFRC, FBXO2, CTSH, LGALS3

Column: Table1.xlsx-HL60_Bioreps_LFQ_data-Unnamed_10
Genes (21): RASA3, MOGS, MCM3, KPRP, USP5, PKM, EXOC3, SEC23B, NAA15, SH3KBP1, VAV1, PDCD6IP, HPX, CPT1A, EEF2, CUL5, OPA1, MSH2, MCM5, TFRC, RRM1
